Gene lists read by software from the paper's tables and supplementary files (Rummagene). Names were converted to human gene symbols, whatever the organism studied; row order is not kept.

Genes (8): ITGB2, GLG1, ITGA4, CD34, MADCAM1, CD44, SELP, ITGB1
Column: 1476-4598-12-107.nxml--Gene_name
Caption: of the EMT, cancer cells evading circulation mimic the leukocyte adhesion cascade (see Table **2**)  Heterologous CAMsITGAL (CD11A, p180)ITGB2ITGAM (CD11B, CR3A)ITGA4ITGB1SELPSELE (CD62E, ELAM-1)GLG1CD44GLYCAM1SELL (CD62L, LAM1)CD34MADCAM1

Paper: PMC3848796
